Paper: PMC9882330
Gene lists read by software from the paper's tables and supplementary files (Rummagene). Names were converted to human gene symbols, whatever the organism studied; row order is not kept.

Column: media-1.xlsx-Supplemental_Table_5-ensemblID; media-1.xlsx-Supplemental_Table_5-Symbol
Caption: gene expression analysis by diagnosis, developmental time and the interaction between diagnosis and time (**Supp Table 1**)
Genes (48): NGEF, GABRA5, CEND1, ADAP1, SYP, KCNN1, BAG1, SPRN, TMEM151B, PCYT2, CBARP, TANGO2, PALM, EGR4, SNRNP25, KCNQ2, C11orf96, CAMK2B, MT3, CPLX1, LRFN4, MATK, VGF, CSDC2, CPLX2, NCS1, SYNGR1, KCNJ9, PHF24, GNG4, LGI2, FZD9, KCNF1, CCDC106, ACTL6B, PLPPR3, SNPH, CCDC85B, KCNJ3, HRAS, DBNDD1, SLC6A17, MAPK8IP1, CHRNA4, ATP6V0E2, REEP2, RAP1GAP, RTN2

Column: media-1.xlsx-Supplemental_Table_9-Unnamed_5
Caption: gene expression analysis by diagnosis, developmental time and the interaction between diagnosis and time (**Supp Table 1**)
Genes (6): NANOG, SOX2, LIN28A, GAPDH, HPRT1, RIMBP2
